Paper: PMC10620730
Gene lists read by software from the paper's tables and supplementary files (Rummagene). Names were converted to human gene symbols, whatever the organism studied; row order is not kept.

Column: fcell-11-1272536.nxml--Chemokines
Caption: al., 2019; Nguyen-ngo et al., 2022; Walsh et al., 2022. However, as shown in **Table 3**  Specificity of the stimulus for CXC and CX3CL1 chemokines expression and synthesis during PE and GDMCXCL3/CXCR2CXCL2CXCL3CXCL5CXCL6CXCL8CXCL9CXCL10CXCL11CX3CL1CXCL1/5/8/9/10/12
Genes (9): CX3CL1, CXCL10, CXCL11, CXCL2, CXCL3, CXCL5, CXCL6, CXCL8, CXCL9
